Paper: PMC11214323
Gene lists read by software from the paper's tables and supplementary files (Rummagene). Names were converted to human gene symbols, whatever the organism studied; row order is not kept.

Column: main.nxml-Table_1-CAFs-related_genes
Genes (11): ANXA5, BCL2, FLT1, IFNG, MMP3, NRP1, PLAU, PTX3, SERPINF1, SLC7A5, TNF
